Gene lists read by software from the paper's tables and supplementary files (Rummagene). Names were converted to human gene symbols, whatever the organism studied; row order is not kept.

Genes (17): SPI1 MEF2B CD8A CD69 CD68 CD4 CD14 IDO1 CD19 CR2 BCL6 MPO ICOS FOXP3 PAX5 CD163 CD22
Column: 41408_2024_1073_MOESM2_ESM.docx-0-Antibody

Genes (7): PAX5 CD14 LAG3 ICOS MPO CD4 CD68
Column: 41408_2024_1073_MOESM2_ESM.docx-1-Alexa_647

Paper: PMC11143196
